Paper: PMC8024021 (part 1 of 2)
Gene lists read by software from the paper's tables and supplementary files (Rummagene). Names were converted to human gene symbols, whatever the organism studied; row order is not kept.

Column: elife-62236-supp1.xlsx-S_file_1a_-_Transcriptomic_Data-Unnamed_1
Caption: response (Appendix 1). Differentially expressed ‘omic elements (DEOEs) are presented in Table 2 and **Supplementary file 1a–d**  Analysis of 'omic datasets.(1) S file 1a. Transcriptomic analysis of peripheral blood mononuclear cells and adipose tissue from 7 AM (morning of the second intervention day) treated with hydrocortisone and saline (control). (2) S file 1b. miRNA with differential expression in plasma samples from 7 AM (morning of the second intervention day) treated with hydrocortisone and saline (control). (3) S file 1c. Gas chromatography-mass spectrometry (GC-MS) of serum samples from 7 AM (morning of the second intervention day) treated with hydrocortisone and saline (control). (4) S file 1d. Liquid chromatography-mass spectrometry (LC-MS) of serum samples from 7 AM (morning of the second intervention day) treated with hydrocortisone and saline (control). (5) S file 1e. The set of 59 genes with fold changes in the same directions in peripheral blood mononuclear cells (PBMCs) and adipose tissue transcriptomic data sets from 7 AM (morning of the second intervention day) treated with hydrocortisone and saline (control). (6) S file 1f. The order of the 11 clusters of ‘omic data in the correlation matrix. (7) S file 1g. Analysis of all ‘omic sets at 7 AM (morning of the second intervention day) treated with hydrocortisone and saline (control). (8) S file 1h. Biological pathways associated with differential gene expression in PBMCs between hydrocortisone and saline treated patients at 7 AM on the second intervention day. (9) S file 1i. The central gene in each network module arranged in hierarchical order as ranked by network centrality score. (10) S file 1j. Causal network analysis of the differential gene expression in PBMCs associated with glucocorticoid action
Genes (173): ABLIM1, ADGRE5, AGPAT4, AK5, AKIRIN2, ALDH2, ANXA1, AQP3, AREG, ASAH1, BCL9, BICDL1, BMP2K, C14orf119, CD163, CD28, CD300A, CD3E, CD6, CDC25B, CHTF18, CLEC4E, CORO1C, CPD, CPVL, CRISPLD2, CXCL16, CXCR4, CYLD, DCAF13, DDIT4, DGKA, DOCK9, DPP4, DPYSL2, DSC1, DYNLT1, DYRK2, EDAR, EEIG1, EMX2, ENTHD1, EPB41L3, EVL, FAR2, FBXO33, FCMR, FIG4, FKBP5, FLT3, FLT3LG, FOXO1, GAB1, GAB3, GALT, GARRE1, GASK1B, GCSAM, GDE1, GPA33, GPR162, GZMB, HIVEP2, ICOS, IGF1R, IGF2R, IGFBP7, IL13RA1, IL17RA, IRAK3, ITGA6, JAZF1, KCNE1, KCTD12, KIAA0319L, KLF9, KLRC1, KLRF1, KRTAP4-4, KRTAP5-4, LDHB, LDLR, LEF1, LINS1, LRRN3, LTB, LTBR, LY9, MAL, MAML3, MARCHF3, MAST4, MCEMP1, MS4A6A, NAB2, NCR1, NDST1, NELL2, NHS, NOG, NOPCHAP1, NR3C2, NSFL1C, OARD1, OGFOD1, OR5L1, P2RY13, PARP8, PCED1B, PDGFD, PER1, PIK3AP1, PIM2, PLBD1, PLCB1, PLCL1, PLXDC2, PRDM1, PRKAR1A, PTGER4, PTPN18, PTPRJ, RAB31, RASGRF2, RCAN3, RELL1, RFK, RMDN3, RNF13, RNF144B, RNF157, RTN1, S1PR1, SAMD5, SINHCAF, SLA, SLC11A1, SLC38A1, SMAD1, SMAP2, SMIM35, SNAPC1, SPTAN1, SPTBN1, SSH2, STARD6, STS, SUSD4, SYTL3, TBC1D8, TBXAS1, TCEA3, TCF7, TCN2, TESPA1, THEMIS2, TIPARP, TP53BP1, TRAT1, TSC22D3, TSHZ1, TTC39C, TXNIP, TYROBP, UBASH3A, USP1, VSIG1, WDR49, ZBTB16, ZFP3, ZNF101, ZNF14, ZNF75A

Column: elife-62236-supp1.xlsx-S_file_1a_-_Transcriptomic_Data-Unnamed_7
Genes (89): ACACB, ACSL3, ADGRF5, ADGRG1, ADH1B, AGGF1, ANXA3, AOX1, APLNR, ATP1A2, BCKDK, BTNL9, CD164, CEBPD, CFH, CIDEA, CLCA2, CLVS1, CXCL13, CYP4B1, CYP4X1, ECRG4, ERRFI1, FLI1, FOXO1, GALNT15, GPX3, HECW2, HEY1, HIF3A, HLX, IL33, KALRN, KDR, KIAA1217, KLF9, KRTAP3-1, LAMA2, LIFR, MAP3K6, MAST3, MRPL43, MTUS1, MYRIP, NNMT, NOS1, NREP, ODF1, OR2AG1, PDE2A, PDK4, PER1, PER3, PFKFB3, PHF19, PSTK, PTPRG, RAPGEF3, RBPMS, RETREG1, RGCC, RHOB, RNASEH1, SALL1, SERPINI1, SIDT2, SLC66A2, SORBS2, ST6GALNAC3, SYN2, TACC1, TBC1D24, TCF20, TFPI2, TIMP4, TMEM204, TNFRSF25, TOB2, TPM1, TRIM46, TSC22D1, TSKU, TXNIP, TYSND1, VIT, ZBED3, ZBTB16, ZFAND5, ZHX3

Column: elife-62236-supp1.xlsx-S_file_1b_-_miRNA-Unnamed_39
Genes (59): ADGRE5, ASAH1, BCL9, BICDL1, BMP2K, CD163, CD28, CD3E, CD6, CDC25B, CORO1C, CPD, CYLD, DSC1, DYRK2, EDAR, EEIG1, EMX2, EVL, FBXO33, FKBP5, FLT3, FOXO1, GAB1, GARRE1, HIVEP2, IGF1R, IGF2R, IRAK3, ITGA6, JAZF1, KCNE1, KCTD12, KRTAP4-4, LRRN3, LY9, MARCHF3, NOG, OGFOD1, PLCL1, PRDM1, PRKAR1A, PTGER4, PTPRJ, RELL1, RFK, RNF144B, SAMD5, SINHCAF, SLA, SLC38A1, SMAP2, SNAPC1, TCF7, TIPARP, TSC22D3, TTC39C, TXNIP, ZFP3

Column: elife-62236-supp1.xlsx-S_file_1e_-_The_59_genes-Unnamed_8
Genes (33): AGO4, BCL9, BCL9L, CD163, CD5, CERS6, CLEC6A, CPEB4, DCK, DENND3, DPYSL2, EEIG1, EPHX2, FBXO46, HIPK3, IFNGR1, IL18RAP, IL2RG, JAK2, KIF1B, MAP3K8, MTSS1, PJA1, PSEN1, RIN2, SERPINA1, TAF7, TBXAS1, TCEA3, TCF7, WNT8B, ZFAND5, ZNF792

Column: elife-62236-supp1.xlsx-S_file_1f_-_CorrelationClusters-Unnamed_3
Genes (172): ABLIM1, ADGRE5, AGPAT4, AK5, AKIRIN2, ALDH2, ANXA1, AQP3, AREG, ASAH1, BCL9, BICDL1, BMP2K, C14orf119, CD163, CD28, CD300A, CD3E, CD6, CDC25B, CHTF18, CLEC4E, CORO1C, CPD, CPVL, CRISPLD2, CXCL16, CXCR4, CYLD, DCAF13, DDIT4, DGKA, DOCK9, DPP4, DPYSL2, DSC1, DYNLT1, DYRK2, EDAR, EEIG1, EMX2, ENTHD1, EPB41L3, EVL, FAR2, FBXO33, FCMR, FIG4, FKBP5, FLT3, FLT3LG, FOXO1, GAB1, GAB3, GALT, GARRE1, GASK1B, GCSAM, GDE1, GPA33, GPR162, GZMB, HIVEP2, ICOS, IGF1R, IGF2R, IGFBP7, IL13RA1, IL17RA, IRAK3, ITGA6, JAZF1, KCNE1, KCTD12, KIAA0319L, KLF9, KLRC1, KLRF1, KRTAP4-4, KRTAP5-4, LDHB, LDLR, LEF1, LINS1, LRRN3, LTB, LTBR, LY9, MAL, MAML3, MAST4, MCEMP1, MS4A6A, NAB2, NCR1, NDST1, NELL2, NHS, NOG, NOPCHAP1, NR3C2, NSFL1C, OARD1, OGFOD1, OR5L1, P2RY13, PARP8, PCED1B, PDGFD, PER1, PIK3AP1, PIM2, PLBD1, PLCB1, PLCL1, PLXDC2, PRDM1, PRKAR1A, PTGER4, PTPN18, PTPRJ, RAB31, RASGRF2, RCAN3, RELL1, RFK, RMDN3, RNF13, RNF144B, RNF157, RTN1, S1PR1, SAMD5, SINHCAF, SLA, SLC11A1, SLC38A1, SMAD1, SMAP2, SMIM35, SNAPC1, SPTAN1, SPTBN1, SSH2, STARD6, STS, SUSD4, SYTL3, TBC1D8, TBXAS1, TCEA3, TCF7, TCN2, TESPA1, THEMIS2, TIPARP, TP53BP1, TRAT1, TSC22D3, TSHZ1, TTC39C, TXNIP, TYROBP, UBASH3A, USP1, VSIG1, WDR49, ZBTB16, ZFP3, ZNF101, ZNF14, ZNF75A

Column: elife-62236-supp1.xlsx-S_file_1g_-_Hypernetworks-Unnamed_1
Genes (2134): A1BG, AANAT, ABCC3, ABCD2, ABCE1, ABCF3, ABCG1, ABHD11, ABHD14B, ABHD5, ABI3, ABLIM1, ABRAXAS1, ACADVL, ACAT2, ACOT6, ACOX1, ACRBP, ACSL1, ACSL4, ACTL6A, ACTN2, ACTN3, ACTN4, ACTR6, ACVR1B, ACVR1C, ADA2, ADAM10, ADAM17, ADAM28, ADAM9, ADAMTS5, ADAP2, ADCY7, ADCY9, ADD3, ADGRE2, ADGRE5, ADGRF3, ADGRG1, ADIPOR2, ADPGK, ADTRP, AFAP1, AGFG1, AGMAT, AGO1, AGO2, AGO4, AGPAT4, AGTPBP1, AGTRAP, AHR, AIMP1, AIP, AK4, AK5, AKAP13, AKIRIN2, AKR1D1, AKTIP, ALDH1A1, ALDH2, ALDH3B1, ALDH5A1, ALOX15B, ALOX5, ALYREF, AMIGO2, ANAPC1, ANKH, ANKRD28, ANKRD49, ANKRD50, ANKS1A, ANO6, ANP32E, ANXA1, ANXA5, ANXA7, AOAH, AP1M1, AP2A1, AP2B1, AP5B1, APAF1, API5, APLNR, APLP2, APOOL, APP, AQP3, AQP9, ARAP1, ARAP2, ARCN1, AREG, ARHGAP20, ARHGAP24, ARHGAP26, ARHGAP29, ARHGAP31, ARHGEF18, ARHGEF28, ARHGEF35, ARHGEF40, ARID3A, ARIH1, ARK2N, ARMCX3, ARPC1A, ARPC3, ARRB1, ARRB2, ARRDC5, ARSB, ARSD, ARSH, ARSL, ARV1, ASAH1, ASB7, ASF1A, ASGR2, ASPH, ASPHD2, ASPSCR1, ASRGL1, ASTE1, ATAD3C, ATF7IP2, ATG13, ATG7, ATIC, ATOSB, ATP10A, ATP11A, ATP1A1, ATP1B3, ATP6V0B, ATP6V0D1, ATP6V1B2, ATP8B2, ATP8B4, AURKAIP1, AURKB, AXIN2, AXL, B3GAT1, B3GNT2, B3GNT9, B4GALT5, B9D1, BACH1, BACH2, BAG2, BANK1, BCAT1, BCL2, BCL7A, BCL9, BCL9L, BCOR, BET1, BEX5, BFAR, BHLHE23, BICD1, BICDL1, BICRA, BID, BIN2, BIRC3, BLMH, BLVRA, BLVRB, BMF, BMP1, BMP2K, BMS1, BNIP3, BPIFC, BST1, BTK, BTLA, BTRC, BUB3, C12orf42, C12orf43, C14orf119, C14orf39, C19orf38, C19orf47, C1GALT1C1, C1QC, C1orf141, C1orf162, C1orf21, C1orf210, C1orf226, C21orf91, C3, C3AR1, C4orf33, C5, C5AR1, C5AR2, C8orf58, C8orf88, CA5A, CA5B, CA6, CABIN1, CABP4, CACNA1D, CACNA1E, CACNB1, CACNG1, CACUL1, CALCRL, CALM2, CAMK1G, CAMK4, CAMKK2, CAMSAP2, CANX, CAPNS1, CAPZA2, CARD16, CASP1, CBFA2T2, CBX5, CBY1, CC2D1A, CCDC120, CCDC149, CCDC152, CCDC159, CCDC178, CCDC179, CCDC192, CCDC197, CCDC198, CCDC200, CCDC25, CCDC33, CCDC62, CCDC68, CCDC69, CCDC88B, CCL28, CCL4, CCL4L1, CCND2, CCND3, CCR7, CCT3, CCT4, CCT8, CD160, CD163, CD180, CD1B, CD1C, CD1D, CD200R1, CD22, CD27, CD28, CD300A, CD33, CD36, CD37, CD3D, CD3E, CD3G, CD40, CD40LG, CD5, CD53, CD6, CD63, CD68, CD7, CD79A, CD83, CD86, CD96, CDC14C, CDC25B, CDC42EP2, CDC42SE2, CDCA7L, CDH12, CDH23, CDHR3, CDK19, CDK2, CDK6, CDKL2, CDKN1C, CDKN2AIP, CDR2, CDR2L, CEBPD, CELF2, CELF4, CEMIP2, CENPE, CENPK, CENPT, CENPU, CEP41, CEP68, CEP70, CEP78, CERK, CERS6, CETN3, CFAP36, CFAP418, CFAP68, CFAP69, CFAP96, CFD, CFHR1, CFLAR, CFP, CGB8, CHAMP1, CHD3, CHD7, CHFR, CHMP1A, CHMP7, CHST11, CHST15, CHSY1, CHTF18, CHTF8, CIDEA, CIDEB, CIROZ, CISH, CLCN6, CLDN10, CLDN17, CLEC12A, CLEC12B, CLEC17A, CLEC19A, CLEC2D, CLEC4D, CLEC4E, CLEC4F, CLEC6A, CLEC7A, CLIC2, CLIC3, CLIP1, CLMB, CLMN, CLSTN3, CLTC, CLYBL, CMC1, CMIP, CMKLR1, CMTM4, CMTM6, CMTM8, CNBP, CNKSR2, CNNM2, CNOT9, CNPY4, CNTFR, CNTNAP3, COBLL1, COG1, COL19A1, COL22A1, COL28A1, COLEC10, COP1, COPA, COPS3, COPS7B, CORO1C, COX11, COX8C, CPD, CPEB3, CPEB4, CPM, CPPED1, CPSF3, CPVL, CR2, CREB3L4, CREG1, CRIP2, CRISPLD2, CRKL, CRLF2, CRLF3, CRNKL1, CRTAP, CRTC3, CSE1L, CSF1R, CSF2RA, CSF3R, CSGALNACT1, CSNK2A3, CST3, CST7, CSTA, CSTF1, CTC1, CTH, CTNNA1, CTSB, CTSC, CTSE, CTSH, CTSS, CTSV, CTTNBP2NL, CUL4B, CUX1, CX3CR1, CXCL16, CXCR4, CXCR5, CYB5A, CYB5R4, CYFIP2, CYLD, CYP1B1, CYP2B6, CYP2U1, CYP46A1, CYP4F3, CYRIA, CYRIB, CYSLTR1, CYSTM1, CYTIP, DACT1, DAP3, DAPK1, DAPK2, DAPP1, DBP, DCAF13, DCP1A, DCP1B, DDIT4, DDR2, DDX18, DDX24, DEFB125, DEFB130A, DENND1A, DENND2D, DENND3, DENND6A, DEPDC1, DERA, DET1, DGKA, DGKB, DGKG, DGKK, DHRS11, DHRS13, DHRS9, DIAPH1, DIAPH2, DIDO1, DIMT1, DLAT, DLG5, DMXL2, DNA2, DNAAF2, DNAAF9, DNAJA4, DNAJB12, DNAJB7, DNAJB9, DNAJC16, DNAJC19, DNAJC3, DNPH1, DOC2B, DOCK2, DOCK5, DOCK9, DOK2, DORIP1, DOT1L, DPH5, DPP4, DPYD, DPYSL2, DRAM1, DRC2, DRC8, DSC1, DSEL, DTHD1, DUS4L, DUSP1, DUSP10, DUSP11, DUSP16, DUSP3, DUT, DVL2, DVL3, DYNLT1, DYNLT3, DYRK2, DYRK4, DZIP1L, DZIP3, EBF1, EBNA1BP2, EDA2R, EDAR, EEF1AKMT1, EEF1B2, EEF2KMT, EEIG1, EFCAB12, EFCAB3, EFHD2, EGFL7, EI24, EIF1AX, EIF1AY, EIF2B1, EIF2D, EIF4A2, EIF4B, EIF4E1B, EIF4G3, EIF6, ELAPOR1, ELL, ELMO2, ELMOD1, EMC10, EME1, EMILIN2, EMX2, ENC1, ENDOU, ENKUR, ENOPH1, ENTHD1, ENTPD1, EPB41, EPB41L3, EPGN, EPHA1, EPHA4, EPHX2, EPS8, ERCC4, ERG28, ERGIC1, ERMN, ERN1, ERP44, ESD, ESR2, ESYT1, ETNPPL, ETS1, ETS2, EVC, EVI5, EVL, EVPLL, EXD2, EXOSC3, EXOSC5, EXPH5, EXT1, EZH1, EZR, F11R, FAM111B, FAM117A, FAM131A, FAM151B, FAM161A, FAM171A1, FAM209B, FAM227B, FAM47B, FAM86B2, FANCF, FAR2, FARP1, FARSB, FASTKD4, FBH1, FBN2, FBP1, FBXO31, FBXO32, FBXO33, FBXO46, FCER1G, FCER2, FCGBP, FCGR2A, FCGR3A, FCGRT, FCMR, FCN1, FCN2, FCRL3, FCRLA, FDFT1, FERMT1, FEZ1, FGD2, FGD4, FGF23, FGF9, FGFBP2, FGFR1, FGFR3, FGL1, FGL2, FGR, FHIT, FHL3, FIG4, FIGNL1, FKBP11, FKBP15, FKBP5, FLT3, FLT3LG, FMN1, FMN2, FMNL2, FMO2, FNDC3B, FNIP1, FOSL1, FOXD4L3, FOXI1, FOXI2, FOXI3, FOXN2, FOXO1, FOXO3, FOXP1, FOXP3, FPR1, FRMD1, FRMD7, FRMD8, FRY, FTO, FURIN, FXYD7, FYCO1, G6PD, GAA, GAB1, GAB2, GAB3, GABARAP, GABARAPL1, GABRE, GADD45G, GAGE1, GALC, GALNT12, GALNT5, GALNT8, GALT, GAREM2, GARNL3, GARRE1, GAS7, GASK1B, GATA3, GATAD1, GATD3, GCA, GCNT4, GCSAM, GCSH, GDE1, GDPGP1, GEMIN5, GFRA2, GFUS, GGA2, GIMAP7, GIP, GIPC3, GJB4, GJD3, GK5, GLB1L, GLG1, GLIPR1L1, GLIPR2, GLO1, GLOD4, GLRA2, GLRA3, GLT1D1, GMIP, GNAS, GNB4, GNE, GNG2, GNGT2, GNPTAB, GNS, GOLGA7B, GOLGA8H, GOLIM4, GOT1, GPA33, GPATCH2L, GPCPD1, GPER1, GPR15, GPR158, GPR162, GPR171, GPR173, GPR174, GPR18, GPR183, GPR55, GPR65, GPRC5B, GPX7, GRAMD1B, GRAMD2B, GRHL2, GRK3, GRN, GRPEL2, GRSF1, GSAP, GSPT1, GSR, GSTK1, GSTM3, GSX2, GTF2B, GTF2H1, GTPBP8, GUCY1A1, GYPC, GZMA, GZMB, GZMK, H1-2, H2AC20, H2AC25, H3C1, HABP4, HACD3, HAL, HAPLN3, HAUS6, HAVCR2, HAX1, HCK, HDAC1, HDAC7, HDAC9, HDHD3, HDLBP, HEATR3, HERPUD1, HEXB, HEY1, HHIPL1, HIGD2B, HINT1, HINT2, HIP1R, HIPK1, HIPK2, HIPK3, HIVEP1, HIVEP2, HLA-DMB, HLA-DOA, HLA-DOB, HLA-DPB1, HLTF, HMCES, HMHB1, HMOX1, HNMT, HOOK1, HOXB2, HPCAL4, HSD11B1, HSF1, HSP90AB1, HSPA4L, HSPA8, HTATSF1, HTR1D, HTR4, HYCC1, HYKK, ICAM2, ICOS, ID3, IDS, IFI30, IFITM3, IFNA17, IFNGR1, IFNGR2, IFNLR1, IFNW1, IFT38, IGF1R, IGF2BP2, IGF2R, IGFBP7, IGFN1, IGSF8, IGSF9, IKBKE, IKZF1, IKZF3, IL13RA1, IL13RA2, IL16, IL17RA, IL18, IL18RAP, IL1R2, IL1RAP, IL21R, IL23A, IL24, IL2RG, IL32, IL33R, IL36A, IL4R, IL9R, IMP3, IMPA1, IMPDH2, INO80C, INPP5D, INPP5J, INPPL1, INSIG1, INSR, INTS15, IQCF3, IQCF6, IQGAP1, IQGAP2, IRAG1, IRAK3, IRF8, IRS2, ITCH, ITFG1, ITGA6, ITGAL, ITGAM, ITGAV, ITGAX, ITGB7, ITM2A, ITPK1, ITPKB, ITPR3, ITPRIPL2, ITSN1, JAK2, JARID2, JAZF1, JDP2, JHY, KALRN, KANK1, KANSL3, KAT2B, KATNAL1, KCNE1, KCNH8, KCNK6, KCNQ5, KCTD12, KCTD18, KCTD20, KCTD21, KDELR1, KDM1B, KDM4C, KDSR, KERA, KHDRBS2, KIAA0232, KIAA0319L, KIAA0513, KIAA1958, KIF13A, KIF13B, KIF14, KIF1B, KIFBP, KIR2DL4, KIR3DL2, KLF10, KLF12, KLF16, KLF17, KLF3, KLF9, KLHDC2, KLHL18, KLHL22, KLHL27, KLHL29, KLHL8, KLK2, KLRB1, KLRC1, KLRC3, KLRD1, KLRF1, KLRG1, KNTC1, KRT2, KRT27, KRT33B, KRT6B, KRTAP1-5, KRTAP19-7, KRTAP4-4, KRTAP5-3, KRTAP5-4, KRTAP6-1, KRTAP9-9, L3MBTL4, LAIR1, LAMB4, LAMP2, LAMP3, LAP3, LARGE2, LARP4B, LAT, LATS2, LBH, LCK, LCMT2, LCN2, LCP1, LDB1, LDHB, LDLR, LEF1, LEPROTL1, LEUTX, LGALS2, LILRA1, LILRA2, LILRB2, LILRB4, LIMD2, LIN52, LIN7A, LIN7C, LINGO2, LINS1, LIPA, LIPN, LOC105379561, LONRF3, LOXHD1, LPAR1, LPAR6, LPGAT1, LPIN2, LPL, LPP, LRIG1, LRIG2, LRMDA, LRP1, LRP3, LRP6, LRPAP1, LRRC14, LRRC14B, LRRC25, LRRC37A, LRRC7, LRRC8D, LRRCC1, LRRFIP1, LRRFIP2, LRRIQ3, LRRK1, LRRK2, LRRN3, LRSAM1, LSM14B, LSM2, LSR, LTA, LTB, LTB4R, LTBP3, LTBR, LUZP2, LY86, LY9, LYN, LYRM7, LYZ, MACROH2A1, MACROH2A2, MAFA, MAGEB16, MAGEB3, MAGEF1, MAGEH1, MAK, MAL, MAML2, MAML3, MAN1A1, MANEAL, MAOB, MAP1S, MAP3K20, MAP3K3, MAP3K8, MAP4K1, MAP6D1, MAPK1, MAPK14, MAPK8IP3, MAPRE1, MAPT, MARCHF1, MARCHF3, MARF1, MAST4, MBD1, MBD2, MBOAT2, MCEMP1, MCL1, MCM3, MCM6, MCOLN1, MCTP1, MCTP2, MCU, MCUB, MDC1, MDFI, MDH1, MDM2, MED1, MED31, MEFV, MEGF9, MERTK, MESP2, METAP1D, METTL16, METTL18, METTL5, MFGE8, MFSD1, MGAM, MGAM2, MGAT1, MGLL, MGRN1, MIB1, MICA, MICAL2, MICU1, MICU3, MID2, MIEF1, MIEN1, MIS12, MITD1, MKNK1, MLLT3, MLN, MMP15, MMP7, MMRN1, MOB1A, MOB1B, MOCS2, MORC4, MPC1L, MPDZ, MPHOSPH6, MPI, MPP1, MRNIP, MRPL27, MRPL42, MRPL49, MRPL50, MRPS31, MRPS33, MS4A1, MS4A14, MS4A6A, MSH2, MSH6, MSL1, MSMO1, MSN, MSR1, MST1, MSTO1, MTERF4, MTHFD2, MTHFR, MTMR3, MTO1, MTRFR, MTSS1, MYH14, MYLK2, MYO15B, MYO1E, MYO1F, MYO5C, MYOF, NAB2, NACAD, NACC1, NADK, NAE1, NAIP, NAT10, NAT16, NBDY, NBEAL1, NBEAL2, NCAM1, NCAN, NCBP3, NCEH1, NCF2, NCOA1, NCOA2, NCOA7, NCOR2, NCR1, NDC1, NDST1, NDUFS6, NEFL, NEK11, NELL2, NETO1, NETO2, NEXN, NHS, NHSL1, NHSL2, NHSL3, NIBAN1, NID2, NIF3L1, NINJ2, NIPAL3, NIPSNAP1, NLRC4, NLRP3, NMRK1, NMT2, NOBOX, NOC3L, NOD2, NOG, NOL11, NOL3, NOL4L, NOL9, NOLC1, NOP9, NOPCHAP1, NOSIP, NPAS2, NPC1, NPEPPS, NPR3, NPTN, NR1D1, NR1D2, NR2E3, NR3C2, NR5A2, NRCAM, NRDC, NSD2, NSFL1C, NSMCE1, NSMCE3, NT5DC4, NT5E, NTMT2, NTNG2, NUAK2, NUCKS1, NUDT16, NUDT16L1, NUDT21, NUDT7, NUP210, NUP88, NXT1, OARD1, OBI1, OCIAD2, ODAD3, OGFOD1, OGFRL1, OLFM2, OLIG2, OPHN1, OR10H1, OR11H1, OR11H4, OR13H1, OR14K1, OR1A2, OR1D2, OR1E2, OR2AE1, OR2C1, OR2G2, OR2T6, OR2W1, OR3A2, OR4A16, OR4A5, OR4D1, OR4D10, OR4F5, OR52B2, OR52J3, OR52N2, OR5L1, ORC3, OSBPL10, OSBPL11, OSBPL1A, OSBPL3, OSBPL5, OSCP1, OSTN, OTUD1, P2RX1, P2RX7, P2RY10, P2RY13, P2RY8, PACS1, PACSIN2, PADI6, PAGE1, PAIP2B, PAK3, PAM, PANK4, PAPSS1, PARD6B, PARM1, PARN, PARP1, PARP3, PARP8, PASK, PATE4, PATZ1, PAXIP1, PCDHB13, PCED1B, PCGF3, PCID2, PCMTD2, PCNX1, PCP4, PCTP, PDE1B, PDE3B, PDE9A, PDGFC, PDGFD, PDK1, PDK4, PDLIM5, PDSS1, PDX1, PDZD4, PDZD8, PEAR1, PELI1, PELI2, PELI3, PER1, PEX12, PGAP2, PGBD4, PGD, PGK1, PHB1, PHC1, PHETA2, PHF1, PHF10, PHF12, PICALM, PIGL, PIK3AP1, PIK3C2B, PIK3IP1, PILRA, PIM2, PITPNC1, PJA1, PKP2, PLAC8, PLAC9, PLAGL1, PLB1, PLBD1, PLCB1, PLCB2, PLCB3, PLCG1, PLCL1, PLD1, PLEK, PLEKHA7, PLEKHA8, PLEKHB1, PLEKHD1, PLEKHG1, PLK4, PLOD1, PLPP1, PLSCR1, PLXDC2, PLXNB2, PLXNC1, PMEL, PMPCB, PMS2, PNRC2, POGZ, POLH, POLR1C, POLR1E, POLR3H, POM121C, POMP, POT1, POU2AF3, POU6F1, PPA1, PPARD, PPARGC1B, PPP1R3F, PPP2R2B, PPP2R5A, PPP2R5C, PPP2R5D, PPP3CA, PPP3R1, PPP4R1, PPP6C, PPRC1, PRAG1, PRAM1, PRDM1, PRDM5, PRDM8, PRDX2, PRELID3A, PRELP, PREPL, PREX1, PRF1, PRICKLE4, PRIM1, PRKACB, PRKACG, PRKAR1A, PRKCA, PRKCD, PRKCQ, PRKN, PRLR, PRMT1, PROC, PROM1, PRPF8, PRPS1, PRPSAP2, PRR11, PRR12, PRR19, PRRG4, PRRT3, PRSS33, PRSS38, PRXL2C, PSAP, PSEN1, PSIP1, PSMB7, PSRC1, PSTPIP2, PTEN, PTGDR, PTGDS, PTGER2, PTGER3, PTGER4, PTGES3, PTK2B, PTPN12, PTPN18, PTPN3, PTPRE, PTPRJ, PTPRK, PTTG2, PWWP2A, PYCARD, PYCR2, PYGL, QKI, QRICH2, QTMAN, RAB11FIP1, RAB15, RAB22A, RAB27A, RAB27B, RAB31, RAB3D, RAB5C, RABGAP1L, RACK1, RADX, RAET1L, RALB, RALGPS2, RAMP2, RANBP17, RAP1GAP2, RAP1GDS1, RAPGEF2, RASA2, RASA3, RASGRF2, RASGRP1, RASGRP3, RASGRP4, RASSF2, RASSF4, RASSF5, RBL2, RBM11, RBM38, RBM47, RBM48, RBM8A, RBMX2, RBP7, RCAN3, RCBTB2, RCN3, RCOR1, REEP5, RELB, RELL1, REP15, REPS2, RERG, RETN, RETREG1, RFC4, RFK, RFTN1, RFWD3, RGCC, RGPD3, RGS1, RHBDF2, RHOH, RHOQ, RIC1, RIC3, RILPL2, RIMKLA, RIMOC1, RIN2, RIOK1, RIPOR2, RIT1, RLF, RLN2, RMDN3, RNASE6, RNASET2, RNF13, RNF130, RNF144B, RNF146, RNF157, RNF175, RNF187, RNF214, RNPEP, ROPN1, ROR1, ROS1, RP2, RPAIN, RPF2, RPL10A, RPL21, RPL22, RPL24, RPL27A, RPL4, RPL41, RPL8, RPRD2, RPS13, RPS15, RPS15A, RPS16, RPS18, RPS2, RPS21, RPS23, RPS28, RPS3A, RPS5, RREB1, RRP1B, RTN1, RTN4, RUBCNL, RWDD2A, RXRA, S100A11, S1PR1, SACK1F, SAMD1, SAMD12, SAMD4A, SAMD5, SAP30, SASH1, SATB2, SATL1, SBF2, SCAI, SCAMP3, SCARB2, SCD, SCG2, SCIMP, SCN8A, SCOC, SCPEP1, SCRN1, SCYL3, SDCBP, SDHAF4, SDR39U1, SDR42E1, SEC11A, SECISBP2L, SECTM1, SEH1L, SEL1L, SELL, SEMA3A, SEMA3C, SEMA4C, SEMA6D, SENP1, SEPTIN11, SEPTIN6, SERPINA1, SERPINB9, SERPINI2, SESN1, SESN2, SESN3, SETD3, SETD7, SETDB2, SEZ6L, SFXN3, SGF29, SGMS2, SGPP2, SGSM3, SGTB, SH2D1B, SH2D3A, SH3BGRL, SH3BGRL3, SH3BP1, SHC1, SHCBP1, SHISA7, SHISAL2A, SHROOM3, SHTN1, SIDT2, SIGLEC14, SIGLEC16, SIGLEC7, SIL1, SIN3A, SINHCAF, SIPA1L2, SIRAL1, SIRPA, SIRPB1, SIRPB2, SIRPD, SIRPG, SIRT5, SIT1, SIX4, SKAP2, SKIC2, SLA, SLAIN1, SLAMF8, SLC11A1, SLC15A4, SLC16A10, SLC18A2, SLC22A15, SLC22A16, SLC22A17, SLC23A2, SLC24A1, SLC25A1, SLC25A11, SLC25A13, SLC25A3, SLC26A11, SLC27A3, SLC28A3, SLC29A2, SLC2A1, SLC30A4, SLC30A5, SLC31A2, SLC36A1, SLC38A1, SLC38A11, SLC39A3, SLC43A2, SLC46A3, SLC49A4, SLC4A4, SLC5A4, SLC6A16, SLC6A6, SLC6A7, SLC71A2, SLC7A1, SLC7A6, SLC7A7, SLC8A1, SLC9A3, SLC9A7, SLCO1B1, SLCO4C1, SLCO5A1, SLITRK4, SLITRK5, SMAD1, SMAD5, SMAP2, SMIM23, SMIM35, SMOX, SMURF1, SMYD4, SNAPC1, SNRK, SNRNP70, SNRPD1, SNTB2, SNTG1, SNX10, SNX11, SNX27, SNX30, SNX7, SOCS6, SOD1, SORT1, SOS2, SOWAHB, SOX4, SPAG6, SPAG9, SPATA31A6, SPATA6, SPDL1, SPDYE3, SPECC1, SPI1, SPIDR, SPIN2B, SPINK7, SPIRE2, SPMIP3, SPMIP5, SPOCD1, SPON1, SPON2, SPOPL, SPRR2D, SPTAN1, SPTB, SPTBN1, SPTLC2, SPTSSA, SREBF1, SREBF2, SRGAP1, SRGAP2, SRGAP2C, SRGN, SS18L2, SSBP1, SSC5D, SSH2, SSH3, SSTR4, ST6GAL1, ST6GALNAC2, ST6GALNAC3, ST6GALNAC4, ST8SIA4, STAMBPL1, STAP1, STAR, STARD6, STK26, STK3, STKLD1, STMN3, STOML3, STRA6, STRBP, STS, STX11, STX12, STX4, STX7, STXBP2, STYX, SULF1, SULT1A1, SULT4A1, SUPT16H, SUSD1, SUSD4, SVIP, SYK, SYNE1, SYNGAP1, SYT9, SYTL3, SYTL4, TAB2, TACC1, TACO1, TADA2A, TAF13, TAF7, TAF9B, TAGLN, TAGLN2, TALDO1, TAMALIN, TAOK1, TAOK3, TAS1R1, TBC1D1, TBC1D10C, TBC1D12, TBC1D16, TBC1D2, TBC1D22A, TBC1D30, TBC1D8, TBK1, TBXAS1, TC2N, TCAF1, TCEA3, TCEAL8, TCEAL9, TCF4, TCF7, TCF7L2, TCFL5, TCN2, TCP11L2, TCTN3, TDRD1, TDRD10, TDRP, TECPR2, TEDC2, TENT5D, TESPA1, TET3, TFAP2A, TFCP2L1, TGDS, TGFBR3, THEM4, THEMIS, THEMIS2, THPO, TICAM1, TIGD6, TIMM8B, TIMP1, TIPARP, TIPE1, TJP2, TK2, TKT, TLE5, TLR10, TLR2, TLR4, TLR5, TLR8, TM9SF2, TM9SF4, TMEM106B, TMEM114, TMEM127, TMEM144, TMEM150A, TMEM160, TMEM161A, TMEM164, TMEM165, TMEM170B, TMEM174, TMEM176B, TMEM184B, TMEM191B, TMEM245, TMEM26, TMEM263, TMEM266, TMEM267, TMEM272, TMEM35B, TMEM40, TMEM63A, TMEM63C, TMEM69, TMEM87B, TMEM91, TMEM97, TMLHE, TMOD3, TMT1A, TMX4, TNFAIP2, TNFAIP3, TNFAIP8, TNFRSF10A, TNFRSF25, TNFSF13B, TNFSF8, TNIK, TNIP1, TNK2, TNP1, TNPO3, TNRC6C, TNS3, TOM1, TOMM70, TOR1AIP1, TOX, TP53, TP53BP1, TP53I3, TPBG, TPP1, TPP2, TRABD2A, TRAF1, TRAF3IP3, TRARG1, TRAT1, TREM1, TRERF1, TRIB2, TRIM4, TRIO, TRMT10C, TRMT1L, TRPM2, TRPS1, TSC22D3, TSEN34, TSHZ1, TSHZ2, TSHZ3, TSKU, TSPAN6, TSPY3, TSTD3P, TTC12, TTC36, TTC38, TTC39C, TTC7A, TUBA3E, TUBE1, TUBGCP3, TUNAR, TUT7, TXNIP, TYROBP, TYW2, UBAP2L, UBASH3A, UBE2C, UBE2D2, UBE2E2, UBE2QL1, UBL4B, UBLCP1, UBQLN1, UBQLN2, UBTF, UBXN11, UBXN2B, UEVLD, UGGT1, UGGT2, USE1, USP1, USP13, USP15, USP17L12, USP17L19, USP17L21, USP19, USP5, USP50, UTP25, UVRAG, UXS1, UXT, VAMP3, VAV3, VCAN, VDR, VEZF1, VIP, VMA21, VNN1, VPREB3, VPS18, VSIG1, VSIG4, VSIR, VTI1A, VWA5A, VWCE, WASHC2C, WDFY1, WDFY2, WDFY3, WDR3, WDR36, WDR45B, WDR49, WDR5B, WDR73, WDR82, WDR89, WDR97, WDSUB1, WHR1, WIF1, WIPI1, WIZ, WNT7A, WNT8B, WSB1, WWC2, XPC, XYLT1, YAE1, YEATS4, YPEL2, YPEL3, YTHDF3, YWHAQ, ZBED8L, ZBTB16, ZBTB18, ZBTB25, ZBTB34, ZBTB4, ZC3H12B, ZC3H12D, ZC3H4, ZC3H7B, ZC4H2, ZCCHC7, ZCRB1, ZDHHC19, ZEB1, ZEB2, ZFAND1, ZFAND3, ZFAND5, ZFP2, ZFP3, ZFP36L2, ZFP41, ZFP69B, ZFP82, ZFP90, ZFP92, ZIK1, ZMIZ1, ZMYM1, ZMYM5, ZMYND12, ZNF101, ZNF14, ZNF140, ZNF175, ZNF184, ZNF185, ZNF225, ZNF232, ZNF233, ZNF239, ZNF253, ZNF280B, ZNF304, ZNF366, ZNF385A, ZNF430, ZNF439, ZNF501, ZNF516, ZNF518B, ZNF527, ZNF544, ZNF567, ZNF570, ZNF571, ZNF572, ZNF573, ZNF577, ZNF607, ZNF619, ZNF667, ZNF671, ZNF675, ZNF707, ZNF708, ZNF711, ZNF736, ZNF749, ZNF75A, ZNF780B, ZNF792, ZNF829, ZNF836, ZNF84, ZNF844, ZNF891, ZNF90, ZNRD2, ZXDB, ZZEF1
